Gene lists read by software from the paper's tables and supplementary files (Rummagene). Names were converted to human gene symbols, whatever the organism studied; row order is not kept.

Genes (38): ALMS1 CAPN14 CFAP61 CNTN1 EPHA6 EWSR1 EXT1 FAM107B FAT4 FGFR1OP2 GAS2L1 GATB GTF3A HS6ST3 IL15 IREB2 KIAA1217 LRRK1 MEIS1 MN1 NEBL NFAM1 NRXN1 OLFM4 OTUD7A PAX9 PITPNB RNF43 RPRD1B RSPH14 RSU1 SPRED2 SUDS3 TAFA5 TMEM144 TMEM17 UBL3 WDPCP
Column: 12864_2021_7399_MOESM5_ESM.xls-Sheet1-Unnamed_4
Caption: Additional file 5: Table S5. Summary information of significant SNPs with p-value<2E-06

Genes (16): ANKFN1 BCO2 CALN1 EWSR1 FAM204A GEM MVB12B NF2 NRG3 PAPOLA PGM2L1 PITPNC1 RHPN2 SRC USP13 VAV3
Column: 12864_2021_Article_7399.nxml--P
Caption: the genome level, the detailed information about the significant SNPs is displayed in Table **3**  Significant SNPs associated with seven wool traits2.80E-08RHPN23.19E-08ANKFN16.60E-08LOC1011179712.35E-08USP13LOC101108907GEMEWSR1NF2CALN17.96E-09–LOC101123603MVB12BPITPNC1LOC105604756NRG34.92E-087.87E-12VAV3LOC105610635LOC105607291SRCBCO2PGM2L1PAPOLAFAM204ALOC105604253

Paper: PMC7893944
